Paper: PMC5638620
Gene lists read by software from the paper's tables and supplementary files (Rummagene). Names were converted to human gene symbols, whatever the organism studied; row order is not kept.

Column: ppat.1006664.s011.xlsx-Gene_Information_extended-Gene_Name
Caption: cluster VIII transcripts are down-regulated in both, wt and ko cell (S2 Fig and **S2 Table**)  Gene list k-means clustering (cluster 1–12).(XLSX)  Click here for additional data file
Genes (481): ABAT, ABCA5, ABCA6, ABCC4, ABHD12B, ABI3, ACBD4, ACKR3, ACP3, ACY3, ADAM28, ADAMDEC1, AFF1, AFF3, AGBL2, AGRP, AKAP13, AKNA, ALDH6A1, ALKBH2, ALOX5, ALOX5AP, ANGPTL6, ANK3, ANKRD13B, ANKRD45, AP1S3, APOBEC3D, ARFGAP3, ARHGAP25, ARHGEF18, ARHGEF7, ARID5B, ARL6IP5, ASB13, ASB2, BACH2, BANK1, BCAS1, BCL2A1, BCL2L11, BDKRB2, BIRC3, BLK, BLNK, BMF, BTLA, BTNL9, BYSL, C3orf52, C5AR2, CA6, CAB39L, CADM2, CALCOCO1, CARD16, CASP1, CASP12, CBLB, CCDC78, CCDC86, CCL3L1, CCND3, CCR7, CCR9, CD180, CD200R1, CD226, CD24, CD244, CD320, CD3D, CD48, CD52, CD69, CD79B, CD86, CDC14A, CDKL5, CEMIP2, CEPT1, CETP, CGA, CHAC1, CHI3L2, CHL1, CLEC4A, CPNE7, CPOX, CR2, CREM, CRHBP, CTTN, CUX2, CXCL10, CXCL9, CYP39A1, CYRIA, CYTH3, CYTIP, DDN, DEF8, DENND2D, DEPTOR, DERL3, DFFB, DHODH, DIP2C, DMXL2, DNAJC12, DNAJC22, DNAJC28, DNASE1L3, DNMBP, DNMT3B, DNTT, DUSP19, DUSP2, E2F7, EBF1, EEPD1, EFHC1, EGR1, EHD3, EMP3, ENPP3, ESR2, ESRP2, ETHE1, ETV1, ETV6, EVI2A, EXOSC5, FAM111A, FAM81A, FAM9C, FCER1G, FCER2, FCRL1, FCRL2, FCRL3, FCRL4, FCRL5, FCRLA, FGD6, FKBP7, FMNL3, FNIP2, FOXH1, FRZB, GAB1, GABRB2, GALNT18, GCNT1, GCSAM, GDF11, GDPD5, GIMAP2, GIPR, GLCCI1, GLRA3, GLYATL2, GM2A, GNGT2, GPCPD1, GPER1, GPR132, GPR15, GPR155, GPR174, GPR18, GPR183, GRAP, GRAPL, HAGH, HASPIN, HBG2, HCFC2, HECW2, HERPUD1, HERPUD2, HES1, HEY1, HIC1, HPDL, ICOS, IDH2, IDNK, IFI35, IFI6, IFIT2, IFIT3, IFT70A, IKZF2, IL10RA, IL16, IL18BP, IL1B, IL32, IL6ST, IL7R, IMP4, IPCEF1, IQSEC1, IRF4, IRF9, ITGB7, JADE3, JAG2, JDP2, KCNN3, KCTD11, KIAA0040, KICS2, KIF13B, KLF12, KLHDC1, KLLN, KLRC1, KLRC2, KLRC3, KLRD1, KMO, KRCC1, LHFPL2, LIN28B, LITAF, LMLN, LNPEP, LOXL2, LPAR4, LPAR5, LRFN4, LRRC25, LRRC32, LRRC61, LRRN3, LTBP1, LY86, LYAR, LZTFL1, LZTS1, MAP1LC3C, MAP3K5, MAP3K8, MBD5, MCAM, MEF2A, MEF2C, METAP2, MFN1, MFNG, MGLL, MGST1, MLLT11, MRM1, MRTO4, MS4A1, MS4A7, MYB, MYBBP1A, MYC, MYH10, MYLK3, N4BP2L1, N4BP3, NAPSA, NBEAL2, NCKAP5, NCOR2, NCR2, NEIL1, NEK6, NFE2L3, NIPSNAP3B, NKD2, NLN, NLRP11, NLRP4, NLRP7, NMI, NOP16, NOTCH2, NPAS2, NPBWR2, NPM3, NRM, NRP2, NRROS, NUGGC, OGG1, OR13A1, OR5H6, OR5K4, ORAI3, P2RX1, P2RX7, P2RY8, PAK1IP1, PALD1, PCDH9, PCGF5, PCTP, PDIA5, PDSS1, PFKM, PIK3AP1, PLA2G12A, PLAC8, PLD2, PLD4, PLD6, PLEKHG2, PM20D2, PNOC, PODXL, PODXL2, POLD4, POLR1B, POLR1G, POLR3G, POU2AF1, PPARGC1B, PPEF1, PPRC1, PRDM15, PRF1, PRICKLE1, PRKAR2B, PRMT3, PSD3, PTAFR, PTPN22, PTPN6, PTPRC, PYCR1, RAB37, RAB5B, RAP1GAP2, RAPGEF2, RAPH1, RASA1, RASSF6, RCAN3, RCBTB2, RFX3, RGS1, RGS13, RGS16, RGS2, RGS9, RHBDF2, RHOH, RNF125, RTKN2, S100Z, S1PR4, SAMD9, SATB1, SAV1, SELL, SELPLG, SEMA4A, SEMG1, SEMG2, SERAC1, SERPINI1, SESTD1, SHFL, SLAMF1, SLAMF7, SLC10A2, SLC12A6, SLC16A6, SLC17A9, SLC1A5, SLC25A19, SLC2A5, SLC38A5, SLC44A2, SLC6A9, SLC7A11, SLC9C1, SLCO4A1, SLFN5, SMAD3, SORD, SPAG1, SPATA12, SPIB, SPNS2, SPNS3, SPP1, SREBF1, SRL, SSH2, ST14, ST6GALNAC4, STAP1, STARD4, STARD5, STK17A, STK17B, STOX1, STRIP2, STX11, SUOX, SWAP70, SYNGR2, SYT4, TASL, TASOR2, TBCEL, TBKBP1, TECTA, TEP1, TERT, TESK2, TFAP4, TGFBR2, TGFBR3, THEMIS2, TIAM2, TLCD1, TMSB4X, TMT1A, TNFAIP2, TNFRSF10A, TNFRSF17, TNFSF11, TNFSF8, TNS3, TOM1L2, TP53I3, TP53INP1, TP63, TPM4, TRAF3IP3, TRAF4, TREM1, TRIM14, TRIM47, TRIM9, TRPV2, TSPAN31, TTLL12, TXNIP, UBA7, ULBP1, UNC13D, UNC79, USP2, VPREB3, VWA5A, WASHC4, WDR12, WDR3, WNT10A, WNT10B, WNT7B, WSB2, WWC1, YPEL2, YRDC, ZC3H6, ZEB2, ZER1, ZFP36L2, ZG16B, ZNF211, ZNF217, ZNF224, ZNF296, ZNF345, ZNF485, ZNF570, ZNF608, ZNF627, ZNF763, ZPBP, ZYX
